Paper: PMC7991912
Gene lists read by software from the paper's tables and supplementary files (Rummagene). Names were converted to human gene symbols, whatever the organism studied; row order is not kept.

Column: fonc-11-615967.nxml--Gene_name
Caption: for a druggable target (48). All identified compounds are listed in Tables 1 and **2**  Druggability assessment of downregulated proteinsNUDCRACK1CLUHHNRNPABAARSUCHL5RPL7RPL29RPL27AYARS
Genes (10): NUDC, RACK1, RPL7, CLUH, UCHL5, RPL27A, HNRNPAB, YARS1, RPL29, AARS1

Column: Table_4.xlsx-Upregulated-name; Table_4.xlsx-Upregulated-name_1
Caption: chemotherapy (ACT). Illumina probes corresponding to the identified differentially regulated proteins are listed in **Supplemental Table 4**  Click here for additional data file
Genes (25): SKP1, TUBA4A, CTSL, GLRX, CTSD, FKBP10, KRT19, GSTM3, TMEM205, DPYSL2, SCARB2, NME1, SH3BGRL3, FDXR, PAPSS2, ITGB1, MYOF, KRT18, PLS3, GSS, TP53I3, GSTK1, ALDH3A1, UCHL1, KRT8

Column: Table_4.xlsx-Downregulated-converted_alias; Table_4.xlsx-Downregulated-converted_alias_1
Caption: chemotherapy (ACT). Illumina probes corresponding to the identified differentially regulated proteins are listed in **Supplemental Table 4**  Click here for additional data file
Genes (39): HSP90AA1, MCM7, CAPRIN1, RPS8, ME1, MCM2, STMN1, RPS14, RPL27A, AARS1, HNRNPAB, RPL13, PSAT1, HSPH1, EZR, RPL7, SRXN1, CLUH, IMPDH2, RPL35, RCC2, PCBP1, UCHL5, RACK1, PHGDH, MCM6, RPL17, YARS1, FASN, EDF1, NUDC, RPS20, HNRNPF, RPL23A, RPL6, RPL29, GARS1, FKBP4, MRPS15

Column: Table_1.xlsx-Sheet1-genenames
Caption: List of all quantified proteins (including differentially regulated proteins) by LC-MS/MS are listed in **Supplemental Table 1**  Click here for additional data file
Genes (1075): ATXN10, DBNL, DDX21, RBM14, EIF4A1, BAG3, FKBP8, PSMD4, GCN1, PFAS, NANS, GAPDH, ARPC1B, PPIB, RBBP7, HNRNPAB, FERMT2, PURB, CD99, GRSF1, DDOST, SFN, COPB2, DCPS, NOL6, RPL5, FKBP9, FKBP1A, CYB5R3, SLC25A5, AKR1B1, ATP2A2, PAFAH1B1, PRDX3, MGAT2, SPTBN1, RAB5C, CTH, TRIM25, FLNB, SERPINB1, FASN, IGF2R, HADH, ELAC2, RPL28, RPL14, HADHB, PPA2, RBM12, FUBP3, FLII, SNU13, NSF, HK1, GRHPR, LAMC1, GMDS, SNX1, P4HB, ATP5IF1, ATP6V1A, NUP205, EBNA1BP2, PARK7, CHCHD3, DYNC1LI1, UGP2, TMA7, STIM2, NPM3, GLS, ANXA4, SFXN1, ARPC5, PSMC4, CPT1A, RAB18, TUBB4A, RPS21, ARFIP1, GLOD4, SDCBP, CALD1, VAT1, SCP2, HMGB1, AP2A1, RPL24, KRT9, REEP5, DCTN2, DUSP3, PYCR2, CAPNS1, PRKCSH, ABRAXAS2, CAPZA1, RPL10A, LRPAP1, ARF4, HSD17B12, TBL2, XPO1, UBA6, EFTUD2, PDS5A, PLOD3, SERPINB6, MSN, BLVRB, CHMP4A, SPTAN1, TSLIG3B, PYM1, NCLN, UQCRC2, HNRNPA1, SUGT1, NPEPPS, PGRMC1, PGM3, PLIN3, FKBP2, SRRT, HYOU1, STAT1, PDCD10, TNPO1, TOMM70, PSMB6, TPD52L2, HIBADH, PPT1, UGDH, CA2, PTPN11, TXNDC5, XRN2, CKAP4, PRDX1, GMPPA, CCT6A, CORO1B, AKR1A1, KHSRP, GART, PSMD13, CTSA, KRT8, SPR, LARS1, FABP5, OPA1, NDUFA2, ALB, GRB2, PRKRA, STMN1, VIM, PNP, VDAC3, ATP1A1, RPS25, HNRNPH3, RPL22, SSBP1, SLC2A1, RPL19, ATP1B1, MAD1L1, TIMM44, PSMD2, NOP58, CPS1, RTRAF, RAB6A, RPS20, HAT1, MARCKSL1, DDB1, VAPB, TXNDC9, ALDH3A2, MRE11, RPS8, NAP1L4, SARNP, ACLY, YBX3, ILF3, NUDT21, PMPCA, MCM6, RPL29, OAT, FARSA, TKT, PSMA2, MRPS27, FLNA, USO1, ATP5PB, RACK1, PGAM1, PRPF8, PPP1R14B, RANBP1, PDIA4, PPM1G, SGTA, PSMD11, CSTF3, EIF2S2, EMC1, ACADVL, SH3BGRL, ERP44, ADRM1, NUDT5, EZR, PSMC2, APRT, DPP9, SEC22B, ADSL, PDLIM5, XPO5, MTHFD1, ANP32E, PSMA1, TCERG1, NIBAN1, EIF4G2, PYGL, PMM2, HNRNPU, ARPC3, EIF4H, CCT7, DYNC1LI2, SLC25A3, P4HA1, NUDC, GANAB, AHNAK, ATXN2L, WDR1, TPM4, LTA4H, LMNB2, CSRP1, PAIP1, EIF6, PLEC, TAGLN2, UQCRC1, RAB7A, HMGN2, PSMD1, EEF1G, CAD, ARHGDIA, TARDBP, FHL1, RUVBL2, YWHAB, ACO2, KRT6B, NCSTN, USP10, RPN2, RRBP1, VPS35, DHX9, RDH11, ETF1, SQSTM1, ALDH3A1, LTV1, FAH, LGALS3, PFDN2, SEC23A, PTMS, PEBP1, FKBP10, ATP5MJ, AUP1, LSM6, NUCKS1, RPS3A, EIF3I, COX4I1, ARPC5L, PTGR1, PPIA, TPD52, SEC23IP, CCT3, ACTN1, PSMD8, PSME2, SCARB2, PSMC1, UBXN4, EMC7, USP7, HMGB3, PGLS, TXNL1, PGK1, GHITM, EIF3E, SLC35B2, RPL27A, HSPA5, GLRX3, EIF4E, NUCB2, GEMIN5, TRIR, CKAP5, C1QBP, PUF60, BLMH, PAWR, RPS23, SRA1, COPS4, RPL15, DECR1, PGAM5, SMU1, RAB5A, HADHA, HNRNPM, SFPQ, PHB1, UNC45A, PDCD5, NUTF2, TCOF1, RPS12, FKBP4, GFPT1, GSR, MGST2, AGFG1, SRP9, FARSB, EIF3H, HIBCH, ETFB, MRPL12, COPA, PPIC, YWHAH, USP5, RALA, AK2, HSPA2, ACTR3, RTCB, PSMD12, CDK6, PRPF6, SRSF9, LAP3, GBE1, PSMB5, MCM7, LUC7L2, EWSR1, CLTC, ADH5, RPS7, ACADM, RUVBL1, TIMM13, RMDN3, AIMP1, MAT2A, ERO1A, BID, TARS1, RPS3, BUB3, GOT2, CTTN, MYH9, CLINT1, TOX4, PCBP2, FDPS, NEDD1, DKC1, UBQLN2, S100A11, SH3BGRL3, DPYSL2, IMMT, HSD17B10, ATAD3A, NUP93, RCC2, STIP1, HSP90AB1, ENO1, PSMA4, MDH1, HMGN5, RPS5, SORD, ANP32B, SHMT2, HPRT1, DLAT, ATP5PO, UCHL5, NUP155, TPI1, PRKAR2A, RPL17, TLN1, PPP2R1A, SKP1, VPS26A, TMCO1, PRDX6, IRS2, CTSD, KRT10, MAP4, CORO1C, P4HA2, KPNB1, PGP, COPB1, EIF4A3, RHOG, STOM, BASP1, RRM1, AKR1B15, CLTA, LETM1, SNRPF, MYL6, NPM1, TMED7, NMD3, PRDX2, S100P, CDC5L, SRPRB, PDIA3, NDUFV2, CAST, RRP12, NAGK, ESYT1, BCAP31, SNRNP70, PNPT1, G3BP1, PTMA, MRPL21, ABHD14B, PARP1, YWHAQ, ME1, HNRNPC, MAT2B, SERPINB9, ECHS1, RPL11, NUMA1, RANGAP1, APMAP, RPN1, TRMT112, TRIM28, GLRX, DLST, CLUH, RPL30, GDI2, IVD, RNPEP, CBX3, RPL8, ACTN4, TFG, HNRNPA2B1, UBE2V1, VDAC1, XRCC6, MT-CO2, RAB2A, NUP37, UBA1, CTNND1, DHPS, ACAA1, MCM2, DBN1, PLS3, SMC3, P3H1, POLDIP3, TPP2, HNRNPA0, TOMM40, GPI, EPRS1, TMX1, EPHX1, CAPN2, RPS28, GNG12, PPA1, NDUFB11, PPIL1, EIF3B, TXNRD1, EXOSC6, TGOLN2, PBDC1, RPL12, RPLP2, HNRNPH1, ANXA2, MORF4L2, EFHD2, MTPN, JPT2, LMAN2, CS, GOT1, SF3A2, HDLBP, CAPRIN1, PROCR, CALR, SDHB, LASP1, FDXR, PRPF19, PCNA, FH, EDF1, MCU, NARS1, TOP1, PAICS, MAP1A, LMNB1, RDX, MYDGF, RTN1, RPS4X, NAGA, HDGF, TUBB3, SEC11A, SNRPA1, SDHA, HM13, ACTR2, CTSC, ACOT7, SF3B1, SNX2, PREB, CACYBP, GPD2, ACADSB, HSPA4L, SLC3A2, ELOC, PCK2, ETFA, CLIC1, SF3B3, STT3A, RTN4, RPS19, RCC1, NSFL1C, CSTB, CLIP1, OXCT1, TP53BP1, CCAR1, PTBP1, CAVIN1, HNRNPR, LGALS3BP, CPSF6, PMVK, IARS1, CANX, UBAP2L, IDH3B, RPL7A, ALG1, ATP5F1D, UFC1, MAGED2, OTUB1, TMX4, PRDX5, ASPH, PA2G4, CMAS, CCT5, FBL, MYH10, HINT2, EHD4, BSG, RPL27, ARCN1, PPP1CC, GNL3, TUBB6, ACIN1, RPS11, CHTOP, PYCR1, LMNA, PHGDH, IDH1, DPP3, SEC24D, FUS, CPSF7, MTCH2, NDUFAB1, RAB1A, PSMA5, SLC44A1, BLVRA, YBX1, ATP6V1B2, RNH1, KIF5B, XPO7, SRM, CNN3, LRRC47, SNRPA, TXN, PSMB3, GOLM1, FUBP1, PSMA6, MAPRE1, MRPS15, PFDN6, USP8, ANXA1, CTSZ, HACD3, ALDH9A1, NDUFS1, UBE2M, CCAR2, APEH, NUBP1, HEXB, CCT2, RPL21, RPL9, HTATIP2, GDI1, TMOD3, MANF, KTN1, PSME1, TCP1, DRAP1, EML4, GGCT, YAP1, EIF4G1, PSAT1, EEF1B2, NMT1, ARPC4, ECPAS, ROCK2, ATIC, SRI, GLB1, HSPA13, MRPS21, GLO1, DDX17, KARS1, G6PD, FAHD2A, UGGT1, PSMD7, RPL18, CDV3, STRAP, CRYZ, HEXIM1, NDRG1, OLA1, ADSS2, SSR4, DPYSL3, PC, XRCC5, FKBP3, NAE1, RAC1, VCP, PSMA3, APEX1, KHDRBS1, DSTN, CAP1, DDX1, SAE1, GNAI2, CYCS, UCHL1, PPP1CB, SERBP1, BZW1, TP53I3, PSMC6, RPL23, HSD17B4, TOMM22, WARS1, CNDP2, MYO1C, GNL1, PSMD14, PHB2, SNX12, ACYP1, CSE1L, HSPA9, SRRM2, RPS13, DAZAP1, TWF1, FN1, MRPL44, NIBAN2, RAN, TMED9, GSS, LDHB, NDUFAF2, TSN, RBMX, TRAP1, IDH3A, ACP1, EIF3F, ZC3H15, SOD1, FAU, RPL35, CFL1, HCFC1, AIFM1, EEF2, USP9X, ITGB1, UFM1, RPUSD2, DNAJA3, ANXA5, SNCA, CTNNA1, SF3B2, HSP90AA1, ABCE1, HSPA8, UBE2Z, PTRH2, PSMA7, ACAT1, ELAVL1, SLC7A5, ATL3, SMS, PCNP, EIF2A, COPS3, COPG1, MDH2, KYNU, PKM, EIF2S1, RBM10, LDHA, ATP5F1B, ACO1, IPO5, NAMPT, HEBP1, TMEM33, ATP5PF, PDHB, G3BP2, MAP1B, ATP5F1A, MYG1, DNAJA1, VDAC2, TFRC, NQO1, RPL7, GSTK1, PSMB1, HARS1, VARS1, RBM8A, HSPA1A, RAB34, IQGAP1, RPS29, RPSA, TUFM, DHRS7, RPS18, BCLAF1, TBCA, PSMD5, NAPA, PRMT5, HMGA1, PFDN5, ATP5ME, RPL23A, RPS14, RPS2, TALDO1, GSTP1, HSD17B11, PGD, PAPSS2, LGALS1, MCM5, COPS8, COX6C, PTPA, RANBP2, NIT2, PSMC5, NHERF1, AKR1B10, PDIA6, CD55, KRT19, ZYX, GLUD1, NUP160, RAD23B, YWHAG, AKR7A2, MYBBP1A, CDC37, SSB, API5, NNT, HNRNPK, IARS2, SF3A1, PAK2, ALDH18A1, ZNF207, ME2, RCN1, HNRNPD, IMPDH2, UPF1, EIF2S3, YARS1, MTDH, RPL4, SEC63, DLD, ECI1, PDCD6IP, NME3, PSMC3, ERP29, CSTF2, NME1, LSM3, PIR, PFKP, SNRPD2, YWHAE, EMC2, MESD, SUCLG2, CLU, GSTM3, ATP5MK, PITPNB, HSPE1, ARIH1, ARMCX3, CAND1, COX5A, FEN1, NUCLEOLIN, CPOX, USP14, RMDN1, MYOF, DYNC1H1, CAVIN2, MRPL46, DNAJB1, PABPC4, LRRFIP1, PGM1, EXOSC2, LRRC59, AK1, PSMD9, TPR, DNM2, H4C1, SCRIB, KPNA3, SLC25A6, SNRNP200, CD44, ALDOC, COPS5, TLE3, KPNA2, SND1, PRKAR1A, HSPD1, PFN1, IGF2BP3, YWHAZ, ECH1, CCT8, TMTC3, PRKDC, RPS16, LARP1, COX5B, DPM3, HSPA4, EEF1D, SEC31A, CCT4, HNRNPA3, GSTO1, FAM3C, CMPK1, RPL3, ZFR, PYGB, PDHA1, HSPH1, OGFR, NONO, AFG3L2, STOML2, SF3B4, ANXA7, ALDH7A1, GDA, FAM120A, TMEM205, SNX3, LANCL1, HUWE1, RPS6, ANXA6, ATP5PD, HSP90B1, RPA2, MATR3, RFC3, ADISSP, GPS1, GNAI3, SEC24C, NOP2, NUP210, RPL6, PRDX4, CHMP4B, EMD, TOR1AIP1, MAGEB2, PIN4, ATP5F1C, ACAA2, TMED2, PFN2, UFD1, RPS9, LONP1, MTIF2, CAPZB, SYPL1, CD63, RPL35A, DHX15, RARS1, PSMD3, EIF4B, SCCPDH, NSUN2, SRXN1, FNBP4, ACSL4, SCAMP3, YTHDF2, METTL2B, PCBP1, KRT18, DYNC1I2, AARS1, NASP, RAB21, HNRNPF, AHSA1, PDE12, PSME3, OXSR1, CTSL, AP2B1, HNRNPL, SYNCRIP, MIF, NENF, VCL, SRP72, AHCY, ILF2, TMEM109, LYPLAL1, PMPCB, EIF3A, KRT2, LMAN1, SF3A3, THOP1, RECQL, LRPPRC, TUBA4A, TUBB, MLEC, RPL13, TBCB, DDX5, CNPY2, DAD1, ACSL3, DRG1, JPT1, VPS29, RALY, ATP6V1G1, DARS1
